Paper: PMC11012398
Gene lists read by software from the paper's tables and supplementary files (Rummagene). Names were converted to human gene symbols, whatever the organism studied; row order is not kept.

Column: jcm-13-01838.nxml-Table_7-Name_of_the_Gene
Genes (13): ACTA2, COL3A1, FBN1, MYH11, MYLK, NOTCH1, NOTCH3, PRKG1, SMAD3, SMAD6, TGFB2, TGFBR1, TGFBR2
